Paper: PMC9848353
Gene lists read by software from the paper's tables and supplementary files (Rummagene). Names were converted to human gene symbols, whatever the organism studied; row order is not kept.

Column: IANN_55_2166981.nxml--Gene
Caption: displayed the binding sites with the highest relative score, including the bases and positions (**Table 1**)  TFs predictions of Rspos promotersMYF5Homo sapiensGATA2PRDM9ZNF460
Genes (21): GATA2 TRPS1 RBPJ ZNF652 POU1F1 MAZ ZNF341 POU2F2 PATZ1 ZNF768 ZNF354A GATA6 POU2F3 PRDM1 KLF15 POU3F2 ZNF460 MYF6 MSC E2F6 POU3F1
